Source: Rummagene, which extracts columns of genes from supplementary tables. Genes are given as human symbols even where the study used another organism, and not in the table's order.

Genes (468): A2M, AACS, AASS, ABHD11, ABL1, ABRACL, ACACA, ACP3, ACSL1, ACSS2, ACTA2, ACTG2, ADAM23, ADAM9, ADAMTS1, ADAMTS2, ADAMTS3, ADAMTS5, AEBP1, AGAP1, ALOX5, AMOTL1, AMPD2, ANK2, ANKRD18A, ANKRD36B, ANKRD36C, ANO10, ANXA11, AP1M2, AP1S3, APOE, AQP3, ARAP3, ARFGEF1, ARG2, ARHGAP12, ARHGAP24, ARHGAP29, ARHGAP31, ARHGAP32, ARHGDIB, ARHGEF37, ARHGEF38, ARHGEF40, ARL13B, ARL6IP5, ARRDC1, ARSI, ATP13A2, ATP1B1, ATP8B1, ATP8B2, AZGP1, BAMBI, BICC1, BICDL2, BNC1, BSPRY, BTBD8, C11orf24, C11orf52, CACNA1C, CALU, CAMSAP3, CAPN1, CARD14, CARHSP1, CASZ1, CCND2, CD200, CD24, CD40, CD46, CDC25B, CDH11, CDH13, CDS1, CEMIP, CENPU, CES4A, CFAP263, CGN, CHPT1, CHST11, CIMAP1B, CLDN3, CLDN4, CLDN7, CLDND1, CLIP3, CLMP, CNTLN, COG7, COL14A1, COMMD7, CORO2B, CPNE8, CREM, CTPS2, CX3CL1, CYP26B1, DENND1B, DENND2D, DERA, DHCR24, DHX32, DKK3, DLG3, DOCK10, DPYD, DRAM2, DSE, DZIP1, EBP, EDIL3, EDNRA, EEIG1, EFNA1, EFNB1, EHF, EIF5A2, ELAPOR1, ELF3, ELOVL4, EMILIN1, ENAH, ENTPD7, ERBB2, ERBB3, ERG, ERI2, ETFB, EXPH5, EXTL2, FAM124A, FANCD2, FANK1, FARP1, FAS, FAT4, FBXO17, FDFT1, FDPS, FEZ1, FHIT, FHL1, FHL3, FLRT2, FMNL3, FST, FUT2, FXYD3, FYN, GALE, GCNT2, GCNT4, GDPGP1, GEM, GJA1, GJC3, GK5, GLT8D2, GMPR2, GNAL, GOLIM4, GPATCH2L, GPC1, GPNMB, GPR161, GPR176, GRHL1, GSE1, GSS, GSTO1, GTF2A1L, GYPC, H3C7, HECTD2, HEG1, HERC3, HID1, HIVEP3, HLA-DMA, HMGCS1, HOMER2, HSPG2, HTRA1, HYCC1, ICA1, IDH1, IDH2, IKBIP, IL18R1, IL1A, IL1B, IL20RA, IMPACT, INPP1, ISM1, ITGB1, ITGB3, ITGB5, ITM2A, ITPRIP, JAM2, JAM3, KCNT2, KIAA1671, KIF13B, KIRREL1, KLHL29, KRT18, KRT19, KRT23, KYNU, LAMA1, LAMB1, LAYN, LBH, LCOR, LDOC1, LEF1, LHFPL6, LIMCH1, LIPH, LLGL2, LRCH2, LRP1, LRP12, LRP4, LRRC49, LRRC8C, LRRC8E, LURAP1L, LYPD3, MACC1, MAN1B1, MANSC1, MAP1A, MAP3K9, MAP4K4, MCCC2, MED27, MERTK, MGAT4A, MLKL, MLLT11, MMAB, MMP14, MMP15, MMP2, MMP3, MOCOS, MRC2, MSRB3, MT1A, MT1M, MUC1, MVP, MYH14, MYLK, MYO18A, MYO5B, MYO5C, MYO6, NAALADL2, NCOA2, NCS1, NDN, NEBL, NECTIN3, NECTIN4, NEIL1, NGFR, NHERF1, NHSL3, NR2F6, NRCAM, NRP2, NSUN7, NT5E, NTRK3, OCLN, OSBPL1A, OSBPL8, OSCP1, OSR1, OVOL1, P3H1, P4HTM, PABPC5, PALM2AKAP2, PAN2, PARP2, PARP4, PCNX1, PCSK5, PDGFA, PDGFRA, PDK3, PDPN, PDZK1IP1, PDZRN3, PEAK1, PELO, PGGHG, PGM2, PHACTR2, PHC2, PIP4P2, PKD2, PLAAT4, PLAGL2, PLEKHA6, PLEKHA7, PLPP1, PLS1, PLS3, PNPLA3, POGLUT2, POPDC1, PPIC, PPM1H, PPP1R9A, PRDM5, PRICKLE2, PRLR, PRNP, PROCR, PROS1, PRPS1, PRRX1, PRSS22, PTPN18, PTPRG, PTPRK, PTTG1, QSOX2, RAB27B, RAB34, RALGPS1, RAP1GAP2, RASGEF1A, RASSF8, RBM47, RBMS3, RECK, REPIN1, RFLNB, RFX2, RGL2, RHBDL2, RHOV, RHPN2, RNF128, RNF213, RORC, RREB1, SATB1, SC5D, SCD, SCG5, SEC23A, SECTM1, SERPINF1, SERPINH1, SFRP2, SGCB, SGSM3, SGTB, SH3BP2, SHANK2, SHROOM3, SIAE, SIGIRR, SLC16A7, SLC20A1, SLC22A15, SLC28A3, SLC37A1, SLC38A5, SLC39A11, SLC44A2, SLC46A3, SLC5A6, SLC9A7, SLC9B2, SLFN5, SMIM3, SNAI2, SNED1, SOBP, SPARC, SPATA13, SPG11, SPON1, SPRY2, SPTSSA, SRD5A3, SSH1, SSH3, ST3GAL2, STBD1, STEAP3, SULF2, SV2A, SYNE1, SYNE3, SYNPO2, TAGLN, TAPBPL, TARBP1, TC2N, TCEAL9, TCP11L1, TDRD5, TDRKH, TENM3, TENT4A, TENT5B, TGFB1I1, TIMP3, TJP3, TLR1, TLR3, TLR5, TMC4, TMC6, TMCO4, TMEM106B, TMEM125, TMEM14C, TMEM204, TMEM63A, TMPRSS13, TMPRSS2, TMPRSS3, TMTC1, TNF, TOR1AIP1, TPD52, TPM2, TRO, TRPC1, TRPM4, TRPS1, TSHZ3, TSPAN15, TTC9, TUB, TUBB6, TUFT1, TWSG1, UCHL1, UNC93B1, USP11, VIM, VTCN1, WEE1, ZC3H12B, ZER1, ZFYVE19, ZNF107, ZNF217, ZNF385D, ZNF675, ZNF750
Column: 41467_2020_17249_MOESM4_ESM.xlsx-MaSC1-2-3_sign-Unnamed_4
Caption: differentially regulated among the three claudin-low subgroups, by comparing one with the other two (CL**1**)  Supplementary Data 1

Genes (135): AARD, ACE2, ADGRE2, AHNAK2, AIF1L, ALDH1A3, AMFR, AMIGO2, ANXA8L1, AQP5, ARHGEF9, ARL4C, B3GNT3, BMP2K, BMP4, BST2, C10orf90, C12orf75, C1QL2, C6orf15, CALB2, CDH19, CHRDL2, CHST9, CLDN10, CPAMD8, CTSV, CXCL17, CYB5R2, CYP27C1, DCBLD1, DCHS2, DNTTIP1, ECI2, ELF5, EMP2, EPB41L1, EPHB3, EPHX3, FABP7, FAM110B, FAM171B, FGFBP1, FOLH1, FOLR1, FUT3, FUT6, FUT9, GASK1B, GJB2, GJB7, GLI3, GRIN2B, HDAC9, HDGFL3, HSD11B2, IGF2BP2, IL34, KCNJ16, KCNK5, KCNN4, KCNS1, KLK10, KLK5, KLK6, KLK7, KRT15, LINGO2, LOXL4, LRAT, LRATD1, MELK, MELTF, MGAM2, MICAL2, MKI67, MORC4, MUC15, MUC16, MUC5B, MUC7, NALCN, NCALD, NXPE2, NXPE4, ODAM, OPRPN, OSBPL10, OXGR1, PDIA6, PGCKA1, PIGR, PLEKHB1, PMP22, PRKX, PRSS12, PTCHD1, PYGB, RANBP17, RASAL1, RCN1, RGS10, RNF145, ROBO1, RXRA, S100A7, SCARB1, SERPINB7, SH3TC2, SLC15A1, SLC26A9, SLC38A3, SLC5A1, SLC6A20, SMOC1, SMPX, SPRED2, SPTBN2, SRGAP3, ST6GALNAC5, STK39, SULT1E1, TAGAP, TFCP2L1, TMEM71, TMPRSS5, TNFRSF11A, TNFRSF11B, TRPV4, VGLL1, VNN1, WDR76, WFDC6, XDH, ZC2HC1A
Column: 41467_2020_17249_MOESM4_ESM.xlsx-LP_sign-Unnamed_4
Caption: differentially regulated among the three claudin-low subgroups, by comparing one with the other two (CL**1**)  Supplementary Data 1

Genes (466): A2M, ABAT, ABCA4, ACADSB, ACOX3, ACSL4, ADA2, ADAM10, ADAMTS9, ADGRV1, AEBP1, AFF3, AGO4, AGR2, AK5, AK9, AKT3, ALDH3B2, ALOX5, AMN1, AMOTL1, ANKRD30A, ANKRD30B, ANKRD6, ANKS1B, ANO9, AP4M1, APH1B, AR, ARAP3, ARFGEF3, ARHGAP24, ARHGAP29, ARHGAP35, ARHGAP40, ARHGEF38, ARL11, ARNT2, ARSA, ARSD, ATOSA, ATP1B3, ATP2A2, ATP2C2, ATP6V1B2, BABAM2, BACH1, BATF, BCAM, BCKDHB, BICC1, BLNK, BMF, BPHL, BRCA1, BSPRY, BTRC, C1S, C1orf115, C20orf96, C4A, C9orf152, CACFD1, CACNG4, CADPS2, CALD1, CAMK2D, CAPG, CAPN13, CAV1, CAV2, CCDC125, CCDC191, CCDC40, CCDC88C, CCNA1, CD55, CDK14, CEACAM5, CEACAM6, CELSR1, CETN2, CHIC2, CIB1, CLMP, CMBL, CNIH1, COL6A1, CORO2A, COXFA4L3, CP, CRYAB, CSF3R, CTBS, CTNND2, CTPS2, CYB5A, CYP21A2, CYP4B1, CYP4F22, CYRIA, DAB2IP, DACH1, DALRD3, DCDC2, DERA, DIPK2A, DLG3, DNAAF11, DNAH5, DNAH7, DNAJC12, DNAL4, DNALI1, DOP1B, DPCD, DRC3, DRC4, DSE, DTNA, DTX3L, DYNC2I2, DYRK3, ECT2, EEF1A2, EFHC1, EGFR, EIF2AK1, EIF4E3, ELAPOR1, EML2, ENAH, ENPP1, ENPP5, EPB41L4B, EPS8L1, ERBB4, ERI2, ERMP1, ESR1, ETS1, ETV5, EXOC2, FAM135A, FAM151B, FAM174B, FANCE, FANK1, FARP1, FASN, FBP1, FBXO36, FGD6, FGF2, FMO5, FOXA1, FSTL1, FURIN, FZD8, GAA, GALNT7, GCNT3, GDPGP1, GLMP, GLS, GOLM1, GPAT4, GPM6B, GPR160, GPR39, GPX7, GREB1, GSDME, GSTK1, GUSB, GYG2, GYPC, HEPACAM2, HGD, HID1, HIVEP3, HLTF, HMGB3, HNF4G, HNMT, HYCC1, IFT22, IFT88, IKBKB, IL18BP, IL20RA, INPP5J, IQCE, IQCH, IQCK, ISLR, ITGAM, ITPRIP, KIAA1958, KIF16B, KLHL21, KLHL29, KMO, KRTAP4-4, L3MBTL4, LIMCH1, LIMD1, LMLN, LRRC23, LRRC46, LTBP2, LYPD6, LYPD6B, MACC1, MAGED2, MAGI3, MAP1B, MAP3K1, MAP4K4, MAPK13, MAPT, MARCHF2, MARCHF8, MBOAT1, ME3, MEAF6, MEGF9, MERTK, MFGE8, MFSD2A, MGAT4A, MIOS, MISP, MLLT3, MLPH, MMP3, MOB3B, MR1, MUCL1, MYB, MYBPC1, MYEF2, MYO5C, MYO6, MYPN, NAT1, NCEH1, NDUFV2, NECTIN2, NINJ2, NOSTRIN, NT5E, NTN4, NUDT12, NUP210, NUS1, NXN, ODC1, OPN3, OSCP1, P2RX4, P3H2, P4HTM, PAFAH2, PAK1, PALM2AKAP2, PARP9, PASK, PATZ1, PCSK5, PCSK6, PDE11A, PDGFRA, PEX2, PEX7, PGAP3, PGGHG, PGLYRP2, PGPEP1, PHACTR2, PHF11, PHKA1, PIERCE1, PIH1D2, PIP, PKP4, PLA2G4A, PLAAT4, PLAGL1, PLEKHA6, PLEKHA7, PLEKHF2, PLTP, POF1B, POLI, PPARD, PRICKLE1, PRKAA2, PRKCA, PRLR, PROM2, PRR15, PSENEN, PSME1, PTER, PTGR1, RAB11FIP1, RAB11FIP4, RAB17, RAB19, RAB27B, RALGPS1, RASEF, RASSF8, RBCK1, REEP6, RHNO1, RHPN1, RND1, RNF213, RORC, RTN4RL1, SAMD9L, SANBR, SC5D, SCCPDH, SDR16C5, SEC24D, SECISBP2, SEMA3E, SEMA4B, SERPINE2, SGCB, SGCE, SGSM2, SH3PXD2A, SIAE, SIDT1, SIGIRR, SIPA1L3, SIRPA, SKAP1, SLC16A1, SLC16A6, SLC16A7, SLC22A5, SLC27A2, SLC35D2, SLC37A1, SLC39A14, SLC41A1, SLC43A3, SLC44A3, SLC44A4, SLC45A4, SLC51A, SLC5A5, SLC9B2, SLCO3A1, SLIT2, SLITRK6, SMIM14, SMPD3, SMPDL3B, SNAI2, SNX10, SORL1, SPATA13, SPATA17, SPDEF, SPEF2, SPG11, SPHK1, SPICE1, SPRY2, SSH1, ST8SIA6, STBD1, STEAP4, STK36, STOM, STRADB, STYK1, SULT2B1, SUSD4, SYDE2, SYK, SYNPO2, SYT17, SYT7, SYTL2, SYTL5, TAT, TCIM, TCTN1, TCTN2, TDRD5, TDRD7, TDRKH, TENT5C, TIAM2, TLE4, TLR3, TMC5, TMEM14C, TMEM156, TMEM25, TMEM254, TMEM37, TMEM45B, TMEM47, TMEM62, TMEM63C, TMEM64, TMEM86A, TMEM9, TMEM94, TMTC4, TNFAIP6, TNIK, TOX3, TPD52, TPST1, TRAFD1, TRMT2B, TRPC1, TSPAN1, TSPAN15, TTC21A, TTC39A, TTC8, TTLL1, TUBB6, TXLNB, UCP2, USP30, VSIG2, WDR31, XYLT1, YIPF1, YTHDC2, ZDHHC2, ZFYVE26, ZKSCAN1, ZMAT1, ZNF101, ZNF107, ZNF135, ZNF273, ZNF285, ZNF385D, ZNF396, ZNF43, ZNF552, ZNF624, ZNF626, ZNF66, ZNF675, ZNF681, ZNF726, ZNF774, ZNF85, ZNF875, ZNF91, ZNF92, ZSCAN16
Column: 41467_2020_17249_MOESM4_ESM.xlsx-mL1-2_sign-Unnamed_4
Caption: differentially regulated among the three claudin-low subgroups, by comparing one with the other two (CL**1**)  Supplementary Data 1

Paper: PMC7347884
